Source: Rummagene, which extracts columns of genes from supplementary tables. Genes are given as human symbols even where the study used another organism, and not in the table's order.

Genes (116): IRAK2, MFSD2A, BCL3, CXCL6, NANOS1, CXCL8, EPHA2, ASS1, PGRMC2, TAP1, CXCL2, ICAM1, CFB, RIGI, IGFBP3, HYI, TUBA1C, ZSWIM4, PRSS23, NRP1, MX1, KRT23, LDLR, UBE2L6, KRT4, ERRFI1, DEK, SQOR, MX2, TMT1A, BMP2, TNFAIP2, SH3KBP1, HK2, NCF2, FLRT3, ATP1B1, IL7R, ACSL1, EDN1, RANGAP1, HDGF, SOD2, TSC22D3, CSNK1E, TNFRSF10A, ANGPTL4, USP54, MAB21L4, PBX1, HCAR3, EFCAB7, SAMD4A, SERPINB8, ANXA1, CXCL16, RELB, CDC42EP2, CXCL5, PARP9, DST, MMP9, SCP2, GTPBP2, MAP7D2, GCLC, EHD1, TUBB3, IRAG2, DUSP1, WWC1, GULP1, SESN3, GJB2, ARHGEF2, ADD3, MYC, SMAD3, NFKB1, IL6R, MAFF, TGFA, IER3, SDC4, S100A9, CXCL1, BIRC3, PALMD, CYP4F3, TNIP1, ADAM28, CCDC9B, ANXA3, CXCL3, RAB11FIP1, NT5DC3, KYNU, PROS1, SUSD6, TLR2, SERPINA3, SBNO2, SELENOP, NRCAM, FOXO1, SERPINB1, G0S2, DUSP10, TUBA4A, IFIT1, SPTLC3, CD109, RAB15, PPP1R15A, TP53INP1, PPDPF
Column: pone.0243270.s005.xls-SARS-CoV-2_EBOV-Table_S5_Selected_gene_enrichment_analysis_of_uniquely_shared_group_of_GO_terms_across_the_host_response_of_SARS-CoV-2_and_studied_viral_infections
Caption: Figs 4 and S6 and **S5 Table**  The gene expression information of DEGs that SARS-CoV-2 shares with the studied infectious diseases.(XLS)  Click here for additional data file

Genes (43): FEZ1, NANOS1, MMP9, LDLR, TUBA1B, EPHA4, EDN1, FAT4, TUBA1C, CRCT1, SPRY4, GJB2, SERPINB1, IFITM3, HSD17B3, SAA1, PRSS23, ADAM28, S100A9, EHD1, SLC43A3, IFI27, MFSD2A, SERPINB8, CSTB, LCN2, VNN1, SMAD3, CDCP1, B4GALT1, OTUB2, MAF, SLC25A28, CSRP1, HAS3, NRCAM, NLRP1, FGF1, SQOR, KRT24, RAB11FIP1, CSNK1E, CTSC
Column: pone.0243270.s005.xls-SARS-CoV-2_H1N1-gene
Caption: Figs 4 and S6 and **S5 Table**  The gene expression information of DEGs that SARS-CoV-2 shares with the studied infectious diseases.(XLS)  Click here for additional data file

Genes (110): CXCL8, SLF2, PPP1R15A, LDLR, TYMP, SLC25A28, IRF9, IFITM1, RBM20, PRSS3, TAP1, MX2, SERPINB1, OAS2, CDCP1, CDC42EP2, TRIML2, STAT1, CCT5, SCOC, SAMHD1, UBE2L6, GJB2, TMT1A, RELB, DUSP1, SBNO2, PML, NLRP1, TRIM25, PRKACB, SAMD9L, SGPP2, PARP9, PTAFR, GBP5, PRDM1, CXCL2, NID1, BIRC3, CDC25B, HERC6, IFI6, MX1, XAF1, GPNMB, TNFAIP3, TNF, ERRFI1, IER3, IFI27, NR1D2, CXCL3, ADRB2, PALMD, CCDC14, IL6, SAMD4A, RHOF, SPRY4, PRSS23, ZC3H12A, IRF7, SCP2, RANGAP1, RFTN1, VAV3, SLITRK6, NFKBIA, DST, RIGI, LIF, KRT6B, IL32, OAS1, IFI44, PLSCR1, NFKB1, PARP12, CXCL16, FGF1, EPSTI1, IFIH1, EPHA4, EFCAB7, OAS3, HYI, VEGFA, ARHGEF2, MYLK, POU2F2, GTPBP2, TP53INP1, ALOX15B, WWC1, IFITM3, EHD1, DTX3L, SELENOP, BST2, RAB11FIP1, DUSP10, VTCN1, SLC26A2, TSC22D3, PROS1, HK2, TRIM14, KRT24, EDN1
Column: pone.0243270.s005.xls-SARS-CoV-2_MERS-CoV-gene
Caption: Figs 4 and S6 and **S5 Table**  The gene expression information of DEGs that SARS-CoV-2 shares with the studied infectious diseases.(XLS)  Click here for additional data file

Genes (30): TRIM14, RAB30, MTSS1, SERPINB1, IL6, CXCL3, DST, SLAMF7, DUSP1, PRKACB, NFKBIA, DUSP10, GPNMB, SAMD4A, IFI6, CYP27B1, IL32, IRAK3, SLC11A2, INHBA, CD109, MAF, IRAK2, TNFAIP3, CXCL1, CXCL2, CCL20, MMP1, IL1A, MCOLN3
Column: pone.0243270.s005.xls-SARS-CoV-2_SARS-COV-gene
Caption: Figs 4 and S6 and **S5 Table**  The gene expression information of DEGs that SARS-CoV-2 shares with the studied infectious diseases.(XLS)  Click here for additional data file

Paper: PMC7728291
